Paper: PMC11464323
Source: Rummagene, which extracts columns of genes from supplementary tables. Genes are given as human symbols even where the study used another organism, and not in the table's order.

Column: fbioe-12-1421111.nxml-TABLE_3-Unnamed_0
Genes (8): CD24, CD34, ITGA5, ITGB1, NCAM1, NT5E, PTPRC, THY1

Column: DataSheet1.docx-0-Gene
Genes (5): ACAN, COL2A1, RPL13A, SOX9, TBP
